Source: Rummagene, which extracts columns of genes from supplementary tables. Genes are given as human symbols even where the study used another organism, and not in the table's order.

Genes (61): GABARAPL2, UVRAG, PIK3C3, GPSM1, AMBRA1, ULK3, GNAI3, ATG9A, EPS15L1, FRS2, RPTOR, MTOR, ULK1, RGS19, SNX30, SEC23B, RASD1, LAMP1, RB1CC1, SEC24B, APOL1, SEC24D, MAP1LC3A, GFI1B, PPM1K, ATG16L2, SH3GLB1, SEC24A, BCL2L1, ATG12, ATF4, BAX, ATG2B, LETM2, EIF4EBP1, HIF1A, SEC16A, ATG7, SEC23A, ATG10, SQSTM1, MAP1LC3C, GABARAPL1, EIF4G1, MCL1, WIPI1, TPR, ATG2A, ULK2, ATG4B, BNIP3, BCL2, DDIT3, RICTOR, BECN1, ATG16L1, DRAM1, ATG4A, HSPA5, WIPI2, FKBP15
Column: table_3.XLSX-Upregulated_in_WR-Supplementary_materials
Caption: Click here for additional data file

Genes (17): WDR45B, BIRC5, MLST8, SH3GLB2, ATG5, SEC16B, LAMP3, ATG3, EIF4EBP2, ATG4C, GPSM2, BECN2, ATG14, ATG4D, GABARAP, MAP1LC3B, MAP1LC3B2
Column: table_3.XLSX-Upregulated_in_T1R-Supplementary_materials
Caption: Click here for additional data file

Genes (42): IFNGR1, CASP4, IL1R1, PTAFR, IL36R, TRAF6, LBP, IKBKB, S100A12, COLEC12, TGFB1, CYBB, PGLYRP3, ADORA2A, MAPK14, IL38, C5, TLR3, SFTPD, NCF4, NOS2, TNF, CAMP, IL4, CCR3, IL10, PGLYRP2, TLR4, FN1, TREM1, IL2, IL1B, LTF, MYD88, CHUK, NFKB2, CXCR4, IL1A, MIF, SERPINE1, TNFRSF1A, TLR8
Column: table_2.XLSX-Upregulated_in_WR-Supplementary_materials
Caption: Click here for additional data file

Genes (46): TLR10, HMOX1, NFKB1, IL1RAPL2, NLRC4, CRP, IL1RAP, IRF1, TLR6, CCL2, IRAK1, CD1D, TOLLIP, CXCL8, IFNB1, TLR2, SERPINA1, CD14, LY96, IRAK2, NFKBIA, LYZ, PPBP, IL36RN, IL37, PGLYRP1, DEFB4A, IL12RB2, TLR1, IL6, IL36A, PROC, CASP1, IFNG, TLR9, MAPK8, IL36G, CD55, IFNGR2, IFNA1, LALBA, IL1R2, IL1RN, C8A, IL36B, DMBT1
Column: table_2.XLSX-Upregulated_in_T1R-Supplementary_materials
Caption: Click here for additional data file

Paper: PMC5994478
